Paper: PMC13738277
Source: Rummagene, which extracts columns of genes from supplementary tables. Genes are given as human symbols even where the study used another organism, and not in the table's order.

Column: BLOODA_ADV-2026-020029-mmc2.xlsx-Table_S3-Gene
Genes (91): BTLA NF1 KMT2A BTG1 PDGFRB BLNK MYC HOXA13 CEBPB CEBPE TCF12 CD19 DUX4 BCR IKZF3 HLF TSLP ZNF384 IKZF1 ERG SETD2 TLX3 TCF3 FGFR1 TYK2 LEF1 TAL1 TLX1 ABL1 JAK2 MLLT1 TRB CSF2RA CDKN2A NRAS TRD CD22 NR3C1 IL3RA BCL11B PDGFRA SH2B3 MEF2C LYN JAK3 ADD3 IL7R AFF1 TRA IGK EBF1 NUP98 LMO1 PAN3 KRAS NUTM1 EPOR IGL UBTF RAG1 NTRK3 PAX5 TCF4 CRLF2 TBL1XR1 FOXP1 P2RY8 ABL2 ETV6 CEBPA CBL RUNX1 RUNX2 IGH CDK6 IL2RB PBX1 FBXW7 IL3 CDKN2B ELL FLT3 CSF1R VPREB1 ATXN7L3 MEF2D MLLT3 RB1 IKZF2 MLLT10 JAK1
